Gene lists read by software from the paper's tables and supplementary files (Rummagene). Names were converted to human gene symbols, whatever the organism studied; row order is not kept.

Genes (860): ABCC11, ABCC12, ACAA1, ACADM, ACAT2, ACER1, ACO1, ACOT1, ACOX2, ACSBG1, ACSL1, ACSL5, ACSM1, ACSM3, ACSS2, ACTA1, ACTA2, ACTG2, ACTN2, ACTN3, ACVR1C, ADAMTS2, ADAMTSL1, ADCY8, ADGRF5, ADGRL4, ADIPOQ, ADORA1, AEBP1, AGPAT2, AGPAT3, AIF1, AIFM2, AKR1D1, ALDH1A2, ALDH1B1, ALDH1L2, ALOX15B, ALOX5AP, ALOXE3, AMPD1, ANGPTL1, ANGPTL2, ANK2, ANLN, ANXA5, ANXA9, AOC1, APMAP, APOBEC2, APOC1, AQP5, AQP9, ARAP3, ARF4, ARFGEF3, ARG1, ARRB2, ASB2, ASB5, ASPM, ASPNAT, ASPRV1, ATP1B1, ATP2A1, ATP2A3, ATP5MC3, ATP6V0A4, ATP6V1B1, AURKA, AURKB, AWAT1, B3GAT1, BCAT1, BCAT2, BPIFC, BRI3BP, BSPRY, BST1, BTC, BTK, BUB1, BUB1B, C10orf71, C1QA, C1QB, C1QC, C1QTNF2, C1QTNF6, C1S, C1orf122, C3AR1, CA14, CA3, CACNA1S, CACNG1, CADPS2, CALML5, CALU, CAMK2N1, CAPN13, CASQ1, CASQ2, CCDC80, CCM2L, CCN5, CCNA2, CCNB1, CCNB2, CD14, CD163, CD2, CD209, CD247, CD276, CD3D, CD3G, CD48, CD53, CD84, CD8A, CD93, CD99, CDC20, CDC34, CDCA3, CDCA5, CDCA8, CDK1, CDKN3, CDO1, CEACAM1, CECR2, CENPA, CENPE, CENPF, CENPK, CENPW, CEP55, CERCAM, CFD, CFH, CFL2, CFTR, CHAC1, CHDH, CHI3L1, CHN1, CHRDL1, CHST1, CIART, CIDEA, CIDEC, CIMAP1B, CKM, CKMT2, CKS2, CLDN10, CLDN3, CLDN7, CLIC3, CLMP, CMPK2, CMTM3, CNFN, CNN1, COL12A1, COL14A1, COL1A1, COL1A2, COL3A1, COL5A1, COL5A2, COL6A1, COL6A2, COL6A3, COL8A2, COPZ2, COX6A2, CPQ, CPZ, CRACR2A, CRACR2B, CRAT, CRCT1, CREB3L1, CREB3L4, CRISPLD1, CRY2, CSF1R, CSNK2A2, CSRP1, CSRP3, CTHRC1, CTSK, CTSS, CUX2, CXCL10, CXCL11, CXCL17, CXCL9, CYB5A, CYBB, CYP4F2, CYP4F22, CYP4F8, CYSRT1, CYTH4, CYYR1, DACT3, DBP, DCN, DCT, DDC, DDO, DDX3Y, DEFB4A, DEGS2, DEPDC1, DES, DGAT2, DHRS2, DHRS7C, DHRS9, DLGAP5, DMKN, DNAJC6, DNER, DOCK2, DOK2, DPP4, DPT, DSG4, DTL, DTNA, DTX3L, DUSP26, E2F7, EBF1, EBF3, EBP, ECSCR, ECT2, EDAR, EFEMP2, EIF1AY, ELAPOR1, ELF5, ELMOD1, ELN, ELOVL3, ELOVL5, ELOVL7, EMILIN1, EMILIN2, EMP3, ENO3, ENTREP1, EOMES, EPB41L3, EPCAM, EPHX3, EPS8, EPSTI1, ERG, ESRRG, ESYT3, ETV1, EVA1A, F13A1, FA2H, FADS1, FADS2, FAM110A, FAM162B, FAR2, FASN, FBLN1, FBLN2, FBN1, FBP1, FBP2, FCER1G, FCGR2A, FCGR2B, FCN2, FDPS, FEZ1, FIBCD1, FILIP1, FKBP7, FLG2, FLI1, FLNC, FMO5, FN1, FOLR1, FOLR2, FOXI1, FRZB, FSTL1, FUCA2, FYB1, FZD1, FZD4, GABRA4, GABRP, GAL, GALNT16, GALNT7, GASK1A, GATA2, GBP1, GIMAP1, GIMAP4, GIMAP6, GINS1, GINS2, GJB5, GLDC, GLIPR2, GLTP, GLYATL1, GNG11, GNG7, GNMT, GOT1, GPAM, GPD1, GPR12, GPR143, GPR160, GPR34, GPRC5D, GPX8, GRB14, GRIA2, GSDME, GSN, GSTM5, GUCY1B1, GUSB, GYG2, GZMA, GZMK, HACL1, HADH, HAO2, HAVCR2, HCK, HDC, HEATR4, HELLS, HEPACAM, HERC6, HGD, HJV, HLCS, HMMR, HOXC13, HPN, HSD11B2, HSD17B6, HSD3B1, HTRA1, ICAM2, IDH1, IDI1, IDI2, IFI44, IFI44L, IFI6, IFIT3, IGDCC4, IL10RA, IL17D, IL22RA1, IL37, IL7R, INSIG1, IQGAP2, IRAG1, ISG15, ISLR, ITGA11, ITGA8, ITGAM, ITGB2, ITIH5, ITPR1, JAM2, JCHAIN, JPH2, JSRP1, KAZALD1, KCNK5, KCNMA1, KCNMB1, KCNN4, KCTD4, KDELR3, KDM5D, KIF11, KIF14, KIF18B, KIF20A, KIF23, KIF2C, KIF4A, KLHL18, KLHL40, KLHL41, KLK5, KLK7, KMO, KNL1, KNSTRN, KPLCE, KRT23, KRT25, KRT27, KRT31, KRT32, KRT33A, KRT33B, KRT34, KRT35, KRT36, KRT40, KRT7, KRT71, KRT74, KRT75, KRT78, KRT79, KRT8, KRT80, KRT81, KRT82, KRT83, KRT85, KRT86, KRTAP1-1, KRTAP1-3, KRTAP1-5, KRTAP10-11, KRTAP10-12, KRTAP11-1, KRTAP13-1, KRTAP17-1, KRTAP19-1, KRTAP2-1, KRTAP2-2, KRTAP2-3, KRTAP2-4, KRTAP3-1, KRTAP3-2, KRTAP3-3, KRTAP4-1, KRTAP4-11, KRTAP4-12, KRTAP4-2, KRTAP4-3, KRTAP4-4, KRTAP4-5, KRTAP4-6, KRTAP4-7, KRTAP4-8, KRTAP4-9, KRTAP5-8, KRTAP8-1, KRTAP9-2, KRTAP9-3, KRTAP9-4, KRTAP9-9, KRTDAP, KYNU, LAIR1, LAPTM5, LAT2, LBP, LCE1B, LCE2B, LCK, LCP2, LDHD, LGALS12, LILRB4, LILRB5, LIN7A, LIPC, LIPE, LMOD1, LMOD2, LMOD3, LOX, LOXL1, LPL, LRP1, LTBP1, LUM, LY6G6C, LYG2, LYNX1, LYPD5, MAGED1, MAGEH1, MAP1LC3A, MAP3K9, MAP6, MARCHF3, MARCO, MARVELD1, MASP1, MB, MCM2, MDH1, MECOM, MEF2C, MELK, MEOX2, MFAP4, MFAP5, MGP, MGST1, MKI67, MLANA, MMP2, MMP27, MMP7, MOGAT1, MOGAT2, MPC2, MPZL3, MRAP, MRC2, MS4A14, MS4A2, MS4A4A, MS4A6A, MS4A7, MSMO1, MSR1, MSRB1, MSRB3, MTARC1, MVD, MX1, MYBPC1, MYBPC2, MYH1, MYH11, MYH2, MYH7, MYL1, MYL11, MYL2, MYL3, MYL9, MYLK, MYLK2, MYOCD, MYOT, MYOZ1, MYOZ2, MZB1, NAP1L3, NAT2, NBEA, NCALD, NCAPG, NCF4, NDC80, NEB, NEK2, NFE2, NLGN4Y, NLRP10, NLRP13, NMRK2, NR1D1, NR1D2, NR2F2, NRAP, NSDHL, NUF2, NUSAP1, OAF, OAS2, OAS3, OIP5, OLAH, OLFML1, OLFML2B, OMD, OXGR1, P2RX1, P3H1, P3H3, PADI2, PADI3, PADI4, PAM, PARP14, PARP9, PBK, PCCB, PCK1, PCLAF, PCNA, PCOLCE, PCP4, PCSK6, PDE3B, PDE6A, PDE9A, PDGFD, PDGFRA, PDGFRB, PDGFRL, PDHA1, PDIA5, PDK3, PDLIM2, PDLIM3, PECR, PER1, PER3, PEX11A, PGM5, PGRMC1, PHETA2, PI16, PI3, PIEZO2, PIP5K1B, PKLR, PLA2R1, PLAAT3, PLAAT5, PLAC9, PLCB1, PLCXD1, PLIN1, PLIN4, PLIN5, PLN, PLPP3, PLVAP, PM20D1, PMEL, PMP22, PNLDC1, PNPLA5, PODN, PPARGC1A, PPIC, PPP1R14A, PPP1R1A, PPP1R1B, PPP1R3A, PPP1R9A, PRC1, PRDM1, PRKAR2B, PRKG1, PROM1, PRR15L, PRR9, PRRG3, PRSS8, PRUNE2, PSORS1C2, PTGER3, PTGFR, PTPRB, PTPRC, PTTG1, PYGB, PYGM, RAB11FIP1, RAB9B, RACGAP1, RAD51AP1, RARB, RASIP1, RASL12, RASSF2, RBP4, RBPMS2, RCN3, RDH11, RECK, RGS13, RHPN2, RNASE1, ROBO4, ROPN1, RPL3L, RPS4Y1, RRM2, RSAD2, S100A3, S100A4, S100A6, S100A7, S100A7A, S100A8, S100A9, SBSN, SC5D, SCARA5, SCD, SCML4, SCUBE3, SDR9C7, SEC14L4, SERPINA12, SERPINF1, SFRP1, SFRP2, SGK2, SH3BP4, SHANK2, SHANK3, SHC4, SHE, SHROOM3, SIGLEC1, SLC12A2, SLC12A7, SLC13A2, SLC14A1, SLC19A3, SLC25A35, SLC26A2, SLC2A10, SLC46A2, SLC4A11, SLC61A1, SLCO2B1, SLIT3, SLN, SLURP1, SMCO1, SMPX, SMYD1, SOAT1, SORBS2, SORL1, SOX10, SOX8, SOX9, SPAG1, SPAG5, SPARC, SPARCL1, SPDEF, SPOCK2, SPRR2A, SRPK1, SSC5D, STAC2, STAC3, STAT1, STK10, STK32A, STK39, SULT2B1, SVEP1, SYNM, SYNPO2, SYNPO2L, SYPL2, TACSTD2, TAGLN, TAL1, TBX3, TCAP, TCHH, TEF, TEK, TESC, TF, TFCP2L1, TGM1, THEMIS, THEMIS2, THRSP, THY1, TIE1, TIMP2, TIMP4, TK1, TLCD4, TLR8, TMEM119, TMEM125, TMEM213, TMEM273, TMEM86A, TMEM91, TMEM97, TMOD1, TMOD4, TMPRSS11E, TMPRSS13, TMPRSS2, TMT1B, TNNC2, TNNI1, TOP2A, TPD52L1, TPM1, TPM2, TPRG1, TPST1, TPX2, TRARG1, TRAT1, TRDN, TRIM54, TRIM55, TSPAN7, TST, TTK, TTN, TYMS, TYR, TYROBP, TYRP1, UBASH3B, UBE2C, UBIAD1, UGT2B11, UNC45B, UPB1, USP32, USP9Y, UTY, VCAN, VGLL3, VSIG4, VTCN1, VWF, WDR72, WFDC1, WFDC5, WIPF3, XAF1, XIRP2, XKRX, XPNPEP2, ZFY, ZNF117, ZNF367, ZNF43, ZNF469, ZP1, ZWINT
Column: PATH-241-600-s006.xlsx-1_SkinSig-HGNC_symbol
Caption: Table S2 SkinSig and co‐expression signatures derived from the analysis of different datasets derived from normal human skin The supplementary file includes the co‐expression signatures for all network analysis, including the individual full original datasets, gene‐symbol restricted datasets, and SkinSig  Click here for additional data file

Genes (57): ACER1, ALOXE3, AQP9, ARG1, BTC, CDC34, CNFN, CRCT1, CSNK2A2, CYP4F22, CYSRT1, DMKN, ELMOD1, ELOVL7, EPHX3, ESYT3, FLG2, GLTP, IL22RA1, IL37, KCTD4, KLHL18, KLK5, KLK7, KPLCE, KRT78, KRT80, KRTDAP, LCE1B, LCE2B, LY6G6C, LYNX1, LYPD5, MAP3K9, MARCHF3, MPZL3, PCSK6, PLCXD1, PRDM1, PRSS8, PTGER3, RAB11FIP1, SBSN, SDR9C7, SERPINA12, SLC46A2, SLC61A1, SLURP1, SPAG1, SRPK1, SULT2B1, TGM1, TMEM86A, TMPRSS13, USP32, WFDC5, XKRX
Column: PATH-241-600-s006.xlsx-7_psoriasis_high_low-HGNC_symbol

Paper: PMC5363360
